Paper: PMC5801694
Gene lists read by software from the paper's tables and supplementary files (Rummagene). Names were converted to human gene symbols, whatever the organism studied; row order is not kept.

Column: 12014_2018_9183_MOESM5_ESM.xlsx-TMT2-gene_name
Caption: A total of **5**  Additional file 5: Table S5. Raw data of the information of 411 proteins in TMT2
Genes (358): A1BG A2M ABCB6 ACAN ACTB ACVR1B ADGRF5 AFM AFP AGRN AGT AHSG ALB ALDOB AMBP AMY1A AMY2A ANPEP APOA1 APOA2 APOA4 APOD APOH APP ARSA ART3 ASPM ATRN AXL AZGP1 B2M BSG BTD BTN2A1 C1RL C3 C7 C9 CA1 CADM1 CADM4 CALB1 CALM2 CALML5 CCN2 CCN5 CD14 CD209 CD248 CD27 CD300A CD300LG CD320 CD44 CD55 CD59 CD5L CD7 CD74 CD9 CDH1 CDH11 CDH13 CDH2 CDH6 CDSN CEL CFB CFI CLEC3B CLEC7A CLU CNDP1 CNTFR COCH COL12A1 COL14A1 COL15A1 COL1A1 COL1A2 COL5A3 COL6A1 COL6A3 COLEC12 COMP CP CPM CPN2 CPPED1 CPQ CREBRF CRNN CSF1 CST3 CST4 CST6 CTBS CTSA CTSB CTSC CTSD CTSH CTSL CTSZ CUBN CUTA DBI DCHS1 DDX51 DEFA1 DFFA DLK1 DLST DNASE1 DNER DPEP1 DPP4 DPP7 DPT DSC2 EFEMP1 EFNB1 EGF ENDOD1 ENG EPHB4 ESAM EZR F2 F5 FABP1 FAM174A FAM3C FBLN1 FBLN2 FBN1 FCGR3A FGA FGB FGFR1 FGFR2 FLNA FLNB FLNC FN1 FZD4 GAA GAPDH GC GGH GLA GLB1 GM2A GNS GOLM1 GP6 GPNMB GPRC5C GPX3 GRN GSN GUCA2A H3-3B HAVCR2 HBA1 HBB HBD HEXB HGFAC HLF HMCN1 HMCN2 HP HPX HSPG2 HTR1F ICAM1 ICOSLG IFNAR2 IGFBP2 IGFBP3 IGFBP7 IGFLR1 IGLL5 IGSF8 IL10RB IL18BP IL1RAP IL1RN IL6ST ISLR ITIH2 ITIH4 JCHAIN KIAA0319L KIRREL1 KLK1 KLK3 KNG1 KRT1 KRT10 KRT222 LAIR1 LAIR2 LAMB1 LAMP2 LCAT LGALS3BP LGALS9 LINGO3 LMAN2 LOC102724197 LPA LRG1 LRP1 LRP2 LTBP2 LTBP4 LTF LUM LY6D LY6H LYNX1 LYPD3 LYVE1 LYZ MADCAM1 MAN2B2 MASP2 MATN4 MCAM MEP1A MGAM MMRN1 MSLN MT2A MUC1 NAGLU NAPSA NCAM1 NECTIN2 NECTIN4 NEGR1 NEO1 NGFR NHLRC3 NID1 NPC2 NRXN1 NTM OPCML ORM1 ORM2 OSCAR PCDH1 PCDHGC3 PCOLCE PDGFB PEBP1 PEBP4 PECAM1 PGA5 PGLS PGLYRP1 PGLYRP2 PI15 PI16 PIGR PIK3IP1 PIP PLAUR PLG PRCP PRDX2 PRNP PROCR PROM2 PROSER2 PROZ PRSS8 PSAP PTGDS PTPRJ PTPRN PVR QSOX1 RBP4 REG1A RETN RIDA RNASE1 RNASE2 RNF149 ROBO4 ROR1 S100A6 S100A8 S100A9 SCGB1A1 SCUBE1 SCUBE2 SDC1 SDC4 SECTM1 SELL SEMG1 SERPINA1 SERPINA3 SERPINA6 SERPINA7 SERPINC1 SERPING1 SH3BGRL3 SHISA6 SIRPA SIRPB1 SLC44A4 SLURP1 SNX1 SOD1 SOD3 SPINK1 SPINT2 SPP1 SPRR1B SPRR3 STAB1 SULF2 TF TFF1 TFF2 TFF3 THBD THBS1 THY1 TNC TNFRSF11A TNFRSF14 TNXB TPP1 TSSK4 TTN TTR TWSG1 TXN TYRO3 UBC UMOD VASN VCAM1 VGF VMO1 VPS37C VSIG4 VTN WFDC2 XYLT1 YIPF3

Column: 12014_2018_Article_9183.nxml--Gene_name
Caption: Intersecting the set of differential proteins in the TMT1 and TMT**2**  Top 10 of 30 proteins determined by both group A/C and group B/C with the high scores of mean fold change when intersecting the set of differential proteins in the TMT1 and TMT2SERPINA1TFCPALBCA1TTRHPLRG1A1BGAFM
Genes (10): A1BG AFM ALB CA1 CP HP LRG1 SERPINA1 TF TTR
